Paper: PMC7793707
Source: Rummagene, which extracts columns of genes from supplementary tables. Genes are given as human symbols even where the study used another organism, and not in the table's order.

Column: DataSheet_1.doc-0-Name_of_Biomarker
Caption: tumor cell itself, but also within the TME are valuable diagnostic tools (6–8) ( **Supplementary Table 1**)  Click here for additional data file
Genes (54): ADAM8, AFP, ALDH1A1, ARRB2, BGN, BMP1, BST2, CDH1, COL4A1, COL6A2, COMP, CTSD, CTSK, CXCL12, DCN, DSC2, DSG1, ECM1, ECM2, EFEMP1, EFEMP2, EGFL6, ELN, EMILIN1, FAP, FAT1, FBLN2, FN1, ISLR, KIT, LAMC1, LOX, MFAP5, MMP1, MMP10, MMP11, MMP12, MMP14, MMP15, MMP19, MMP25, MMP3, MMP7, MMP9, MMRN1, MUC5AC, PDGFRA, POSTN, SPON2, STAG3, TIMP3, TNC, VCAN, VNN1
